Paper: PMC8612312
Gene lists read by software from the paper's tables and supplementary files (Rummagene). Names were converted to human gene symbols, whatever the organism studied; row order is not kept.

Column: JEV2-10-e12164.nxml--Unnamed_0
Caption: pool of proteins can associate with EV surface and are functional (Costa‐Silva et al., **2**)  L‐EV and S‐EV surface‐bound and surface‐associated proteomeCDsCD298CD147CD44CD59CD326CD321CD54CD49bCD49cCD49eCD51CD29CD107aCD228CD98
Genes (67): ACTB ACTC1 ACTG1 ACTN4 ALB ALDOA ANXA1 ANXA2 ANXA5 ATP1B1 ATP1B3 AZGP1 BSG CALML5 CALR CAPZA1 CAPZA2 CASP14 CAT CD44 CD59 DCD DSC1 DSG1 DSP ENO1 EPCAM F11R FLOT1 FLOT2 GSTP1 H4C1 HSPA8 ICAM1 ITGA2 ITGA3 ITGA5 ITGAV ITGB1 JUP LAMP1 MELTF MFGE8 MSN MVP MYH6 MYH9 P4HB PDIA3 PDIA6 PGK1 PKM PKP1 PLEC SERPINB12 SET SFN SLC3A2 SLC7A5 TFRC TGM1 TGM3 TPI1 TXN VCL YWHAE YWHAZ

Column: JEV2-10-e12164.nxml--Unnamed_10
Genes (11): ATP1B3 BSG CD44 CD59 F11R ICAM1 ITGA5 ITGAV ITGB1 LAMP1 MELTF

Column: JEV2-10-e12164-s001.xlsx-Supplementary_Table_1-Unnamed_87
Caption: For global surface proteome (Table **S1**)  Supplementary Table 1. Global proteomic analysis of L‐EVs and S‐EVs Supplementary Table 2. Gene ontology (cellular component) enriched in L‐EVs and S‐EVs Supplementary Table 3. Differentially abundant SURFY proteins in L‐EVs Supplementary Table 4. Proteomic analysis of EV‐surface proteins captured using membrane impermeant biotin Supplementary Table 5. List of surface proteins identified in L‐EVs Supplementary Table 6. Pathways enriched in L‐EVs and S‐EVs Supplementary Table 7. List of proteins from Figure 5D Supplementary Table 8. Differentially abundant biotin captured proteins in L‐EVs Supplementary Table 9. Receptor‐ligand interactome of L‐EV surface proteins Supplementary Table 10. Receptor‐ligand interactome of L‐EV surface‐associated proteins  Click here for additional data file
Genes (69): ABCB1 ACE ADAM10 ALCAM ANPEP ATP1B3 BCAM BSG CD109 CD14 CD151 CD274 CD276 CD4 CD40 CD44 CD46 CD47 CD55 CD58 CD59 CD63 CD68 CD82 CDCP1 CDH1 CEACAM6 CEACAM8 DPP4 ENPP3 ERBB2 F11R F3 FAS FGFR4 GGT1 ICAM1 ICAM2 IFNGR1 IGF1R IGF2R IGSF8 IL4R INSR ITGA1 ITGA5 ITGA6 ITGAV ITGB1 ITGB4 JAG1 L1CAM LAMP1 LAMP2 MCAM MELTF MME MST1R NRP1 NT5E PLAUR PRNP PROM1 PTGFRN PTPRJ PVR SLC44A1 TFRC THBD

Column: JEV2-10-e12164-s001.xlsx-Supplementary_Table_1-Unnamed_88
Genes (77): ABCB1 ABCG2 ACE ADAM10 ALCAM ANPEP ATP1B3 BCAM BMPR1A BSG CD109 CD14 CD151 CD274 CD276 CD4 CD40 CD44 CD46 CD47 CD55 CD58 CD59 CD63 CD68 CD82 CD9 CDCP1 CDH1 CEACAM5 CEACAM6 CEACAM8 DPP4 ERBB2 F11R F3 FAS FGFR4 GGT1 ICAM1 ICAM2 IFNGR1 IGF1R IGF2R IGSF8 IL4R INSR ITGA1 ITGA5 ITGA6 ITGAV ITGB1 ITGB4 JAG1 L1CAM LAMP1 LAMP2 MCAM MELTF MME MST1R MUC1 NRP1 NT5E PLAUR PRNP PROM1 PTGFRN PTPRJ PVR SDC1 SLC44A1 SPN THBD TNFRSF10A TNFRSF10D TNFRSF21

Column: JEV2-10-e12164-s001.xlsx-Supplementay_Tabe_3-Unnamed_7
Genes (170): ABCB1 ABCC1 ABCC3 ABCC4 ACE ACE2 ADAM10 ADAM9 ADCY3 ADCY6 ALCAM ANO1 ANO6 ANPEP APLP2 ATP13A3 ATP1A1 ATP1B1 ATP1B3 ATP2B4 BSG BTN2A1 CD276 CD44 CD47 CD55 CD58 CD59 CD63 CD9 CDC50A CDCP1 CDH1 CDH13 CDH17 CDH3 CEACAM1 CLDN1 CLDN3 CLDND1 CNNM3 CNNM4 CPD CXADR DDR1 DPEP1 DPP4 DSG2 DSG3 EBP ECE1 EFNB1 EFNB2 EGFR EPCAM EPHA2 EPHB2 EPHB3 EPHB4 ERBB2 ERBB3 ERMP1 F11R F3 FAS FLVCR1 GGT1 GPC4 GPRC5A GPRC5C HM13 ICAM1 IGF1R IGF2R IGSF3 IGSF8 INSR ITGA1 ITGA2 ITGA3 ITGA5 ITGA6 ITGAV ITGB1 ITGB4 ITGB5 LAMP1 LAMP2 LDLR LMAN2 LNPEP LY75 M6PR MELTF MET MFAP3 MMP14 MPZL1 MST1R MUC13 MYADM MYOF NCSTN NOTCH2 NPC1 NPTN NT5E PANX1 PCDH1 PIEZO1 PLXNA1 PLXNB1 PLXNB2 PRNP PROM1 PTGFRN PTK7 PTPRA PTPRF PTPRJ PTPRK PTTG1IP PVR RHBDF2 RPN1 SCARB1 SCARB2 SERINC3 SLC11A2 SLC12A2 SLC12A4 SLC12A7 SLC16A1 SLC1A4 SLC1A5 SLC26A6 SLC29A1 SLC2A1 SLC30A1 SLC31A1 SLC38A1 SLC38A2 SLC3A2 SLC43A3 SLC44A1 SLC44A2 SLC4A7 SLC5A6 SLC6A6 SLC7A5 SLC7A6 SLC9A1 SPINT2 SSR1 STT3B TACSTD2 TGFBR2 TM9SF2 TM9SF3 TMC7 TMED7 TMEM87A TNFRSF10A TPBG TSPAN1 TSPAN14 TSPAN15 TSPAN6 TSPAN8 ZDHHC5

Column: JEV2-10-e12164-s001.xlsx-Supplementary_Table_4-Supplementary_Table_4_Proteomic_analysis_of_EV-surface_proteins_captured_using_membrane_impermeant_biotin
Genes (1663): A2M A2ML1 AARS1 ABCB1 ABCB10 ABCC1 ABCC4 ABHD14B ABI1 ABI2 ACAT2 ACE ACLY ACO1 ACOT7 ACP1 ACTB ACTBL2 ACTC1 ACTG1 ACTL6A ACTN1 ACTN3 ACTN4 ACTR1A ACTR1B ACTR2 ACTR3 ACTR3B ACY1 ACYP1 ADA ADAM10 ADAM15 ADAM17 ADAM9 ADD1 ADD3 ADGRE2 ADGRE5 ADGRG1 ADH5 ADI1 ADISSP ADK ADPRM ADPRS ADSS2 AFDN AGAP1 AGRN AHCY AHCYL1 AHNAK AHSA1 AHSG AIDA AIF1L AIFM1 AK2 AKAP12 AKR1A1 AKR1B1 AKR1C3 AKR7A2 ALAD ALB ALCAM ALDH1A1 ALDH7A1 ALDH9A1 ALDOA ALDOC ALLC ALMS1 ALOX12B ALOXE3 ALPP AMIGO2 AMY2B ANKH ANKRD36C ANO1 ANO6 ANP32A ANTXR2 ANXA1 ANXA11 ANXA2 ANXA3 ANXA4 ANXA5 ANXA6 ANXA7 ANXA8L1 AP1B1 AP1G1 AP1M1 AP2A1 AP2A2 AP2B1 AP2M1 APEH APEX1 APH1A APH1B APMAP APOA1 APOA4 APOB APOC3 APOD APOE APP APRT ARCN1 ARF1 ARF4 ARF5 ARF6 ARG1 ARHGAP1 ARHGAP12 ARHGAP18 ARHGDIA ARHGDIB ARHGEF7 ARL3 ARPC1B ARPC2 ARPC3 ARPC4 ARPC5 ARPC5L ARPIN ARRB1 ARRDC1 ASAH1 ASL ASPRV1 ATIC ATP11C ATP12A ATP1A1 ATP1B1 ATP1B3 ATP2A1 ATP2B1 ATP2B4 ATP5F1A ATP5F1B ATP5ME ATP5PD ATP6V0A1 ATP6V1A ATP6V1B2 ATP6V1C1 ATP6V1D ATP6V1E1 ATP6V1G2 ATP6V1H ATP7B AZGP1 B2M BAIAP2 BAIAP2L1 BASP1 BAX BCAM BCAP31 BDH2 BET1L BICD1 BID BIN1 BKGD BLMH BLVRA BLVRB BPNT1 BRD8 BROX BRWD3 BSG BST2 BTF3 BTN2A1 BTN3A2 BZW2 C1QBP C1QC C1orf116 C2CD5 C3 C4B CA2 CA9 CAB39 CAB39L CACYBP CADM4 CALD1 CALM3 CALML3 CALML4 CALML5 CALR CALU CAND1 CANX CAP1 CAPG CAPN1 CAPN2 CAPNS1 CAPZA1 CAPZA2 CAPZB CARMIL1 CARS1 CASK CASP14 CASP3 CAT CAV1 CAVIN2 CBL CBR1 CCDC15 CCDC25 CCDC43 CCDC50 CCN1 CCNY CCS CCT2 CCT3 CCT4 CCT5 CCT6A CCT7 CCT8 CD109 CD151 CD177 CD276 CD2AP CD4 CD40 CD44 CD46 CD47 CD55 CD58 CD59 CD63 CD81 CD82 CD8B CD9 CD99 CDC37 CDC42 CDC42EP4 CDC50A CDCA3 CDCP1 CDH1 CDH13 CDH6 CDHR2 CDK1 CDK6 CDSN CDV3 CEACAM1 CEMIP2 CENPE CFAP20 CFB CFL1 CFL2 CHD9 CHMP1A CHMP1B CHMP2A CHMP2B CHMP4A CHMP4B CHMP4C CHMP5 CHMP6 CHP1 CIB1 CKAP4 CKB CKMT2 CLDN1 CLDN11 CLDN12 CLDN3 CLDND1 CLIC1 CLIC3 CLIC4 CLIC5 CLINT1 CLMP CLRN3 CLTA CLTB CLTC CLU CMBL CMPK1 CMTM4 CMTM6 CNDP2 CNN2 CNN3 CNOT12 CNOT7 CNP CNPY2 COBL COL17A1 COL1A1 COPS3 COPS5 CORO1B CORO1C COTL1 COX4I1 CP CPA4 CPD CPNE1 CPNE2 CPNE3 CPPED1 CRABP2 CRK CRKL CRNN CRYBG1 CRYZ CSE1L CSNK1A1 CSNK2B CSRP1 CSRP2 CST1 CST3 CST6 CSTA CSTB CTNNA1 CTNNA2 CTNNB1 CTNND1 CTSA CTSC CTSD CTSH CTSZ CTTN CUL5 CUTA CXADR CXCL8 CYB5B CYB5R3 CYCS CYFIP1 CYFIP2 CYRIB CYSTM1 DAAM1 DAG1 DAGLB DBI DBN1 DBNL DCBLD2 DCD DCDC1 DCTD DCTN1 DCTN2 DCTN4 DCTN5 DCXR DDAH1 DDAH2 DDB1 DDOST DDT DDX39A DDX50 DENR DHPS DIP2B DKK2 DLD DLG1 DLG3 DMKN DNAJA2 DNAJB11 DNAJB13 DNAJB2 DNAJC5 DNAJC9 DNASE1L1 DNM2 DNPH1 DNTTIP2 DOCK9 DOP1B DPP3 DPP4 DPP9 DPYSL2 DPYSL3 DSC1 DSC3 DSG1 DSG2 DSP DSTN DTD1 DTX2 DUT DYNC1H1 DYNC1I2 DYNC1LI2 DYNC2H1 DYNLRB1 E2F6 EBF2 ECE1 ECH1 ECI1 ECM1 EDIL3 EEA1 EEF1A2 EEF1B2 EEF1D EEF1E1 EEF1G EEF2 EEPD1 EFHD1 EFHD2 EFNB1 EGFR EHBP1 EHD1 EHD2 EHD4 EIF1AX EIF2B1 EIF2S1 EIF2S2 EIF2S3 EIF3A EIF3B EIF3C EIF3E EIF3F EIF3H EIF3I EIF3J EIF3L EIF3M EIF4A2 EIF4B EIF4E EIF4G1 EIF4H EIF5A EIF5B EIF6 ELOC EML2 ENAH ENDOD1 ENG ENO1 ENO2 ENO3 ENOPH1 ENPP1 EPB41 EPB41L1 EPB41L2 EPCAM EPHA2 EPHA4 EPHB2 EPHB3 EPHB6 EPPK1 EPS8 EPS8L2 EPS8L3 ERAP1 ERBB2 ERBIN ERC1 ERO1A ERP29 ERP44 ESAM ESD ESPN ETF1 ETFA EVPL EZR F11R F2 F3 FABP5 FAH FAM120A FAM234A FAM3C FARP1 FAS FASN FASTKD5 FBH1 FDPS FERMT1 FERMT2 FGA FGB FGD6 FGFBP1 FGG FH FIBCD1 FIBP FKBP1A FKBP3 FKBP4 FLG FLG2 FLNA FLNB FLOT1 FLOT2 FLVCR1 FMNL2 FN1 FNBP1L FOLR1 FRY FSCN1 FTH1 FUBP1 FUNDC2 FUS FXYD6 G6PD GAA GABARAPL2 GALNT2 GANAB GAP43 GAPDH GARS1 GAS6 GBA1 GBE1 GBP1 GCA GCHFR GCSAML GDA GDF15 GDI1 GDI2 GFUS GGCT GGH GGT1 GGT5 GHITM GIPC1 GLG1 GLIPR2 GLO1 GLOD4 GLRX3 GLUD1 GLUL GM2A GMDS GMFB GMFG GNA11 GNA13 GNAI1 GNAI2 GNAI3 GNAO1 GNAQ GNAS GNAZ GNB1 GNB2 GNB4 GNG12 GNG2 GNG4 GNPDA1 GNPNAT1 GOLGA7 GOLGA7B GOT1 GOT2 GPC1 GPC4 GPD2 GPI GPRC5A GPRC5C GPX4 GRAMD1A GRB2 GRHPR GSDMA GSDME GSN GSR GSS GSTO1 GSTP1 GUSB GYG1 GZMH H1-2 H1-5 H1-8 H2AC14 H2AC20 H2AZ2 H2BC9 H3C15 H4C1 HADH HADHB HAGH HAL HARS1 HBA1 HBB HCAR2 HDGF HEBP1 HEBP2 HEXA HEXB HGS HIF1AN HINT1 HLA-A HLA-B HLA-C HLA-G HMGA1 HMGB1 HMGCS1 HNRNPA1 HNRNPA2B1 HNRNPD HNRNPK HNRNPLL HOMER2 HP HPCAL1 HPRT1 HPX HRAS HRG HRNR HSD17B4 HSP90AA1 HSP90AB1 HSP90B1 HSPA1B HSPA4 HSPA5 HSPA6 HSPA8 HSPA9 HSPB1 HSPBP1 HSPD1 HSPE1 HSPH1 HYDIN IAH1 ICAM1 ICAM2 IDE IDH1 IFITM1 IFNGR1 IGF2R IGFBP7 IGLL5 IGSF3 IGSF8 ILF2 IMMT IMPA1 IMPA2 IMPDH2 INF2 INPP5A INTS10 IPO5 IPO7 IQGAP1 IQGAP2 ISG15 ISOC1 IST1 ITGA1 ITGA2 ITGA3 ITGA5 ITGA6 ITGA7 ITGAV ITGAX ITGB1 ITGB2 ITGB3 ITGB4 ITGB5 ITGB6 ITGB8 ITIH1 ITIH2 ITIH4 ITPA IVL JAG1 JAG2 JCHAIN JPT1 JUP KARS1 KATNAL2 KBTBD8 KCNIP3 KIAA1671 KIF5B KIR2DS1 KIRREL1 KLK7 KPLCE KPNA4 KPNB1 KPRP KRAS KRT1 KRT10 KRT13 KRT14 KRT15 KRT17 KRT18 KRT19 KRT2 KRT23 KRT27 KRT3 KRT31 KRT32 KRT33A KRT33B KRT34 KRT35 KRT36 KRT4 KRT5 KRT6A KRT6B KRT6C KRT7 KRT76 KRT78 KRT79 KRT8 KRT82 KRT84 KRT86 KRT9 KYAT1 KYNU L1CAM LACTB2 LAD1 LAMP1 LAMP2 LAMTOR1 LAMTOR2 LAMTOR4 LAP3 LASP1 LAT LCK LCN1 LCP1 LDHA LDHB LDLR LGALS1 LGALS3 LGALS3BP LGALS7 LHFPL2 LHPP LIG3 LIMA1 LIMS1 LIN7C LMAN2 LMNA LMNB2 LMO7 LNPEP LONP1 LORICRIN LOXHD1 LRPPRC LRRC57 LRRC7 LRRC8A LSM2 LSR LTA4H LTF LY6D LY75 LYN LYPLA1 LYZ M6PR MAEA MAGI1 MAGOH MAL2 MAP2 MAP2K1 MAP4 MAP4K4 MAPK1 MAPRE1 MARCKS MARCKSL1 MARK2 MAT2A MBLAC2 MBP MCAM MCTS1 MCU MDH1 MDH2 MDK ME1 MEAK7 MELTF MET MFGE8 MGRN1 MICA MIF MINK1 MISP MITD1 MLST8 MME MMP14 MMP15 MOB1B MPP7 MPZL1 MPZL2 MSN MST1R MT-CO2 MTAP MTMR1 MTPN MTSS2 MUC13 MVB12A MVP MYADM MYDGF MYG1 MYH10 MYH14 MYH4 MYH6 MYH7 MYH9 MYL1 MYL12A MYL6 MYL6B MYO18A MYO1B MYO1C MYO1D MYO1E MYO6 MYOF NACA NAMPT NANS NAP1L1 NAP1L4 NAPA NAPG NATD1 NAV3 NAXE NCCRP1 NCEH1 NCKAP1 NCS1 NCSTN NDRG1 NDRG2 NDRG3 NDUFS1 NEBL NECAP2 NECTIN1 NECTIN2 NEDD8 NEU2 NF2 NHERF1 NHERF2 NHSL1 NHSL3 NIBAN2 NIT2 NLN NME1 NME2 NOL3 NPC1 NPC1L1 NPC2 NPEPPS NPM1 NPTN NQO1 NRAS NSFL1C NT5C NT5DC2 NT5E NUCB1 NUCB2 NUCKS1 NUCLEOLIN NUDC NUDT3 NUDT5 NUTF2 NWD2 OCLN OLA1 OSBP OSTF1 OTUB1 OXR1 OXSR1 P2RX4 P4HA1 P4HB PA2G4 PABPC1 PACSIN1 PACSIN2 PACSIN3 PAFAH1B1 PAFAH1B2 PAFAH1B3 PAICS PAIP1 PAK1 PAK2 PALD1 PALM PALM2AKAP2 PARD3 PARK7 PARVA PBDC1 PCBD1 PCBP1 PCBP2 PCDHGA2 PCMT1 PCNA PCSK9 PCYOX1 PCYT2 PDAP1 PDCD10 PDCD5 PDCD6 PDCD6IP PDE1B PDE6D PDIA3 PDIA4 PDIA6 PDLIM1 PDLIM5 PDLIM7 PDXP PDZD11 PEBP1 PEPD PEX5 PFAS PFDN4 PFN1 PFN2 PGAM1 PGD PGK1 PGLS PGM1 PGM2 PGP PGRMC1 PGRMC2 PHACTR2 PHACTR4 PHB1 PHB2 PHC3 PHF20L1 PHF3 PHGDH PHLDB1 PHYHIPL PI4K2A PICALM PIDD1 PIN4 PIP PIP4K2A PIR PITHD1 PITPNA PITPNB PKM PKP1 PKP3 PLAU PLAUR PLCB3 PLCB4 PLCD1 PLCG1 PLD3 PLEC PLEK2 PLEKHA6 PLEKHA7 PLG PLIN3 PLOD1 PLOD3 PLP2 PLPBP PLPP3 PLS1 PLS3 PLSCR1 PLSCR3 PLTP PLXNA1 PLXNB1 PLXNB2 PLXND1 PM20D2 PMM2 PNP PODXL PODXL2 POF1B PON1 PPA1 PPCS PPFIBP1 PPIA PPIB PPIP5K1 PPL PPM1B PPME1 PPP1CA PPP1CB PPP1CC PPP1R11 PPP1R12A PPP1R14B PPP1R18 PPP1R2B PPP1R7 PPP1R9A PPP2CA PPP2R1A PPP2R2A PPP2R5C PPP3CA PPP3CC PPP3R1 PRDX1 PRDX2 PRDX3 PRDX4 PRDX5 PRDX6 PREP PRH1 PRKACA PRKAR1A PRKAR2A PRKCSH PRNP PROM1 PROM2 PRPS1 PRR14L PRRC1 PRRT4 PRSS21 PRSS3 PRSS8 PRTFDC1 PSAT1 PSEN1 PSMA1 PSMA2 PSMA3 PSMA4 PSMA5 PSMA6 PSMA7 PSMB1 PSMB2 PSMB3 PSMB4 PSMB5 PSMB6 PSMB7 PSMD2 PSME1 PSMF1 PSMG1 PSMG2 PSPH PTBP1 PTGFRN PTGR1 PTGR2 PTGS1 PTGS2 PTK7 PTMA PTP4A2 PTPA PTPN11 PTPRA PTPRE PTPRF PTPRJ PTTG1IP PVR PYGB PYGL QDPR QNG1 QPRT QSOX1 QTRT1 RAB10 RAB11B RAB11FIP1 RAB13 RAB14 RAB18 RAB1A RAB1B RAB21 RAB22A RAB23 RAB27B RAB2A RAB35 RAB4A RAB4B RAB5A RAB5B RAB5C RAB6A RAB6B RAB6D RAB7A RAB8A RAB8B RAC1 RAC2 RAC3 RACK1 RAD23A RAD23B RALA RALB RAN RAP1A RAP1B RAP2A RAP2B RAP2C RB1CC1 RBM8A RBP1 RCN1 RCN2 RDX RHBDF2 RHEB RHOA RHOB RHOC RHOG RIDA RIPOR1 RNASE7 RO60 ROBO1 ROCK2 RP2 RPH3A RPL13 RPL15 RPL18A RPL22 RPL3 RPL5 RPL8 RPLP0 RPLP1 RPLP2 RPN1 RPS14 RPS18 RPS21 RPS28 RPS3 RPS5 RPS8 RPS9 RPSA RRAS RRAS2 RRM2 RSPRY1 RSU1 RTN3 RTN4 RTN4R RUVBL1 RUVBL2 S100A10 S100A11 S100A13 S100A14 S100A16 S100A4 S100A6 S100A7 S100A8 S100A9 SAA1 SAA2 SAA4 SARS1 SBSN SCAMP1 SCAMP2 SCAMP3 SCAMP4 SCARB1 SCARB2 SCFD1 SCRIB SCRN1 SCRN2 SCYL2 SDC1 SDC4 SDCBP SDCBP2 SDHA SDR9C7 SEC13 SEC24C SEC61A1 SEMG1 SEMG2 SEPTIN11 SEPTIN2 SEPTIN6 SEPTIN7 SEPTIN8 SEPTIN9 SERPINA1 SERPINA12 SERPINA3 SERPINB1 SERPINB12 SERPINB3 SERPINB4 SERPINB6 SERPINB7 SERPINB8 SERPINB9 SERPINC1 SERPINE1 SERPINE2 SERPINH1 SET SFN SFT2D1 SH2D4A SH3BGRL SH3BGRL2 SH3BGRL3 SH3GLB1 SH3KBP1 SHKBP1 SHOC2 SHPK SHROOM3 SIRPA SKP1 SLC12A2 SLC12A7 SLC15A4 SLC16A1 SLC16A2 SLC16A3 SLC17A5 SLC19A1 SLC1A4 SLC1A5 SLC22A3 SLC23A2 SLC25A13 SLC25A24 SLC25A3 SLC25A5 SLC26A6 SLC29A1 SLC2A1 SLC2A3 SLC30A1 SLC35F2 SLC35F6 SLC38A1 SLC38A2 SLC38A5 SLC39A10 SLC39A14 SLC39A6 SLC3A2 SLC44A1 SLC44A2 SLC46A1 SLC4A7 SLC5A3 SLC5A6 SLC7A1 SLC7A5 SLC7A6 SLK SMAGP SMAP1 SMC3 SMNDC1 SMPDL3B SMR3B SMS SNAP23 SNAP25 SNAP29 SNF8 SNRPD1 SNRPD3 SNTG2 SNX2 SNX25 SNX5 SNX9 SOD1 SOD2 SORBS2 SORD SPANXC SPAST SPINT2 SPN SPR SPRED1 SPRR1B SPTAN1 SPTBN1 SPTBN2 SQOR SRC SRGAP2 SRI SRSF1 SSBP1 SSR1 SSR4 ST13 ST14 STAM STAMBP STATH STIP1 STK10 STK24 STK39 STK4 STMN1 STOM STOML2 STON2 STRA6 STRAP STS STUB1 STX1A STX2 STX3 STX4 STX7 STXBP1 STXBP2 STXBP3 SUB1 SUGT1 SUMO4 SUSD2 SVIL SVIP SWAP70 SYCP2 SYNCRIP SYNE2 SYNGR2 SYNJ2BP SYP SYPL1 SYT1 TACSTD2 TAGLN2 TALDO1 TAOK1 TARS1 TATDN1 TAX1BP3 TBCA TBCB TCP1 TEC TEKT1 TESC TEX2 TF TFG TFRC TGM1 TGM3 TGM5 TGOLN2 THG1L TIMP1 TIPRL TJP1 TJP2 TKFC TKT TLN1 TM9SF2 TM9SF3 TM9SF4 TMBIM1 TMC6 TMC7 TMED10 TMED2 TMED4 TMED7 TMED9 TMEM106B TMEM165 TMEM248 TMEM47 TMEM51 TMEM9 TMEM94 TMOD3 TMPRSS4 TMSB10 TMSB4X TMX3 TNFRSF10A TNFRSF10B TNFRSF18 TNIK TOLLIP TOM1L1 TOMM22 TOMM40 TPBG TPD52L2 TPI1 TPM1 TPM2 TPM3 TPM4 TPPP3 TPT1 TRIM23 TRIM29 TRIP10 TSG101 TSN TSNAX TSPAN1 TSPAN14 TSPAN15 TSPAN6 TSPO TTN TTR TTYH3 TUBA1B TUBA4A TUBB TUBB4B TWF1 TWF2 TXK TXN TXNDC12 TXNDC17 TXNDC5 TXNIP TXNRD1 TYMP U2AF2 UAP1 UBA1 UBC UBE2D2 UBE2G1 UBE2K UBE2L3 UBE2N UBE2V1 UBE2V2 UBQLN1 UBTD2 UCHL3 UEVLD UFD1 UGDH UGGT1 UGP2 ULBP2 ULBP3 UPF1 UQCR10 UQCRC1 UQCRC2 USO1 USP14 VAMP3 VAMP7 VAMP8 VANGL1 VASP VAT1 VBP1 VCL VCP VDAC1 VDAC2 VDAC3 VIL1 VIM VPS25 VPS26A VPS28 VPS29 VPS35 VPS36 VPS4A VPS4B VSNL1 VSTM1 VTA1 VTN WARS1 WASF1 WASF2 WASF3 WBP2 WDR1 WDR13 WDR48 XPNPEP1 YARS1 YBX1 YIPF6 YKT6 YWHAB YWHAE YWHAG YWHAH YWHAQ YWHAZ ZC3HAV1 ZDHHC20 ZDHHC5 ZG16B ZMPSTE24 ZSCAN31 ZZEF1

Column: JEV2-10-e12164-s001.xlsx-Supplementary_Table_4-Unnamed_51; JEV2-10-e12164-s001.xlsx-Supplementary_Table_4-Unnamed_55
Genes (64): ABCB1 ACE ADAM10 ALCAM ATP1B3 BCAM BSG BST2 CD109 CD151 CD177 CD276 CD4 CD40 CD44 CD46 CD47 CD55 CD58 CD59 CD63 CD82 CD9 CDCP1 CDH1 DPP4 ERBB2 F11R F3 FAS GGT1 ICAM1 ICAM2 IFNGR1 IGF2R IGSF8 ITGA1 ITGA5 ITGA6 ITGAV ITGB1 ITGB2 ITGB3 ITGB4 JAG1 L1CAM LAMP1 LAMP2 MCAM MELTF MME MST1R NT5E PLAUR PRNP PROM1 PTGFRN PTPRJ PVR SDC1 SLC44A1 SPN TNFRSF10A TNFRSF18

Column: JEV2-10-e12164-s001.xlsx-Supplementary_Table_4-Unnamed_54
Genes (59): ABCB1 ACE ADAM10 ALCAM ATP1B3 BCAM BSG BST2 CD109 CD151 CD276 CD4 CD40 CD44 CD46 CD47 CD55 CD58 CD59 CD63 CD82 CDCP1 CDH1 DPP4 ERBB2 F11R F3 FAS GGT1 ICAM1 ICAM2 IFNGR1 IGF2R IGSF8 ITGA1 ITGA5 ITGA6 ITGAV ITGB1 ITGB2 ITGB3 ITGB4 JAG1 L1CAM LAMP1 LAMP2 MCAM MELTF MME MST1R NT5E PLAUR PRNP PROM1 PTGFRN PTPRJ PVR SLC44A1 TFRC

Column: JEV2-10-e12164-s001.xlsx-Supplementary_Table_5-Unnamed_2
Genes (319): AARS1 ABCB1 ABCC1 ABCC3 ABCC4 ACE ACE2 ACP2 ACTB ACTN1 ACTN4 ADAM10 ADAM15 ADAM17 ADAM9 ADCY3 ADCY6 AGPS ALCAM ALPP ANO1 ANO6 ANPEP APLP2 APMAP ASAH1 ASPH ATP13A3 ATP1A1 ATP1B1 ATP1B3 ATP2B4 ATP6AP1 ATP6V0A1 ATRN BPNT2 BRI3BP BSG BTN2A1 CALR CALU CANX CAPNS1 CCT4 CD276 CD44 CD47 CD55 CD58 CD59 CD63 CD82 CD9 CDC50A CDCP1 CDH1 CDH13 CDH17 CDH3 CEACAM1 CGN CLDN1 CLDN3 CLDN4 CLDND1 CLTC CNNM3 CNNM4 COLGALT1 CPD CTSC CTSD CXADR DAGLB DDR1 DNASE1L1 DPEP1 DPP4 DSG1 DSG2 DSG3 EBP ECE1 EEF1A1 EEF1D EFNB1 EFNB2 EGFR ENO1 ENPP3 EPCAM EPDR1 EPHA2 EPHB2 EPHB3 EPHB4 ERAP1 ERBB2 ERBB3 ERMP1 ERO1A F11R F3 FAS FAT1 FLNA FLVCR1 GAA GAPDH GBA1 GDF15 GGT1 GLB1 GLG1 GMPPB GMPS GNS GPC4 GPI GPRC5A GPRC5C GUSB HEXA HEXB HM13 HNRNPK HNRNPU HS2ST1 HSP90AA1 HSP90AB1 HSP90B1 HSPA8 HSPD1 HSPG2 HYOU1 ICAM1 IDH2 IGF1R IGF2R IGSF3 IGSF8 INSR ITGA1 ITGA2 ITGA3 ITGA5 ITGA6 ITGAV ITGB1 ITGB4 ITGB5 ITGB6 KIDINS220 KRT1 LAMP1 LAMP2 LDLR LGALS3BP LMAN2 LMNA LNPEP LRIG1 LRRC8A LY75 M6PR MARCKS MELTF MET MFAP3 MFGE8 MMP14 MPZL1 MPZL2 MST1R MUC13 MYADM MYH9 MYOF NCEH1 NCLN NCSTN NOP56 NOTCH2 NPC1 NPTN NT5E P3H1 P4HA1 PA2G4 PANX1 PCBP2 PCDH1 PCYOX1 PFN1 PHB2 PIEZO1 PKM PLAU PLOD1 PLOD3 PLP2 PLXNA1 PLXNB1 PLXNB2 PON2 PPIB PRKCSH PRNP PROM1 PROM2 PSEN1 PTBP1 PTGFRN PTK7 PTPRA PTPRF PTPRJ PTPRK PTTG1IP PVR QSOX2 RAB5C RALY RCN1 RHBDF2 RPL17 RPL18 RPL19 RPL21 RPL27A RPL28 RPL3 RPL32 RPL35 RPL35A RPL37A RPL9 RPLP2 RPN1 RPN2 RPS15A RPS23 RTN4 SCARB1 SCARB2 SEC22B SERINC3 SERPINE2 SERPINH1 SLC11A2 SLC12A2 SLC12A4 SLC12A7 SLC16A1 SLC19A1 SLC1A4 SLC1A5 SLC26A6 SLC29A1 SLC2A1 SLC30A1 SLC31A1 SLC38A1 SLC38A2 SLC39A14 SLC3A2 SLC43A3 SLC44A1 SLC44A2 SLC4A2 SLC4A7 SLC5A6 SLC6A6 SLC7A5 SLC7A6 SLC9A1 SMPDL3B SNRPD2 SPINT2 SSR1 ST14 STT3A STT3B SUSD2 TACSTD2 TAGLN2 TF TFRC TGFBR2 TM9SF2 TM9SF3 TM9SF4 TMC7 TMED4 TMED7 TMED9 TMEM87A TNFRSF10A TOR1B TPBG TPI1 TRAP1 TSPAN1 TSPAN14 TSPAN15 TSPAN6 TSPAN8 TUBA4A TUBB TUBB6 UBA1 UGGT1 UQCRC2 VDAC1 VDAC2 YBX1 YWHAQ ZC3HAV1 ZDHHC5

Column: JEV2-10-e12164-s001.xlsx-Supplementary_Table_5-Unnamed_5
Genes (286): ACAT2 ACTB ACTC1 ACTG1 ACTN1 ACTN4 ADGRE5 AFDN AHCY AHNAK ALB ALCAM ALDOA ALDOC ANXA1 ANXA11 ANXA2 ANXA3 ANXA4 ANXA5 ANXA6 ANXA7 ANXA8L1 ARF1 ARG1 ARHGDIA ARPC2 ATP1A1 ATP1B1 ATP1B3 ATP2B1 ATP5F1A ATP5F1B AZGP1 B2M BAIAP2 BASP1 BLMH BSG CALM3 CALML5 CALR CANX CAP1 CAPG CAPNS1 CAPZA1 CAPZA2 CAPZB CASP14 CAT CCT8 CD177 CD44 CD58 CD59 CD63 CD82 CD9 CDC42 CDSN CFL1 CHMP4B CLIC1 CLIC4 CPNE1 CPNE3 CPPED1 CTNNA1 CTNNB1 CTSD CTTN DBNL DCD DDAH2 DLG1 DNAJC5 DSC1 DSG1 DSP ECE1 EDIL3 EEF1G EEF2 ENAH ENO1 ENO2 EPB41L2 EPCAM EPS8 EZR F11R FABP5 FLG FLG2 FLNA FLNB FLOT1 FLOT2 FSCN1 G6PD GAPDH GDI1 GDI2 GGCT GGT1 GLOD4 GNAI2 GNAI3 GNB1 GOT1 GPI GSDMA GSN GSTP1 H2AC14 H2BC9 H4C1 HLA-A HLA-B HRNR HSP90AA1 HSP90AB1 HSP90B1 HSPA5 HSPA8 HSPB1 ICAM1 IQGAP1 ITGA1 ITGA2 ITGA3 ITGA5 ITGA6 ITGAV ITGB1 ITGB4 ITGB5 JUP KPRP KRT1 KRT10 KRT13 KRT14 KRT17 KRT2 KRT23 KRT31 KRT4 KRT5 KRT6A KRT6C KRT78 KRT8 KRT9 LAMP1 LASP1 LCP1 LDHA LDHB LGALS7 LMNA LMO7 LORICRIN MARCKS MARCKSL1 MBLAC2 MCAM MDH1 MDH2 ME1 MELTF MFGE8 MME MOB1B MSN MVP MYH6 MYH9 MYL12A MYL6 MYOF NAP1L1 NCCRP1 NCSTN NHERF1 NHERF2 NIBAN2 NPC1 NPM1 NT5E NUCLEOLIN P4HB PARK7 PCBP1 PCMT1 PDIA3 PDIA4 PDIA6 PEBP1 PFN1 PGAM1 PGK1 PGM1 PITPNB PKM PKP1 PLAU PLAUR PLCB3 PLEC PLIN3 PLS3 POF1B PPIA PPIB PRDX1 PRDX2 PRKCSH PSAT1 PSMA5 PSMB6 RAB11B RAB5C RAB6A RAB7A RAC1 RALA RAP1B RDX RHOA RPLP2 RTN4 RUVBL1 RUVBL2 S100A10 S100A8 S100A9 SCAMP3 SCARB2 SERPINB12 SERPINB3 SERPINB6 SET SFN SLC16A3 SLC1A5 SLC25A3 SLC29A1 SLC2A1 SLC3A2 SLC7A5 SPTAN1 SPTBN1 STOML2 STS SUSD2 SYNGR2 SYPL1 TACSTD2 TAGLN2 TARS1 TFRC TGM1 TGM3 TLN1 TPBG TPI1 TPM3 TWF1 TXN TXNDC5 UBC UGP2 VAT1 VCL VDAC1 VDAC2 VIL1 VIM YWHAB YWHAE YWHAG YWHAH YWHAQ YWHAZ

Column: JEV2-10-e12164-s001.xlsx-Supplementary_Table_5-Unnamed_7
Genes (84): ACTB ACTN1 ACTN4 ALCAM ATP1A1 ATP1B1 ATP1B3 BSG CALR CANX CAPNS1 CD177 CD44 CD58 CD59 CD63 CD82 CD9 CDSN CTSD DSC1 DSG1 ECE1 ENO1 EPCAM F11R FLG2 FLNA GAPDH GGT1 GPI HSP90AA1 HSP90AB1 HSP90B1 HSPA8 ICAM1 ITGA1 ITGA2 ITGA3 ITGA5 ITGA6 ITGAV ITGB1 ITGB4 ITGB5 KRT1 LAMP1 LMNA MARCKS MCAM MELTF MFGE8 MME MYH9 MYOF NCSTN NPC1 NT5E PFN1 PKM PLAU PLAUR PPIB PRKCSH RAB5C RPLP2 RTN4 SCARB2 SLC1A5 SLC29A1 SLC2A1 SLC3A2 SLC7A5 STS SUSD2 TACSTD2 TAGLN2 TFRC TPBG TPI1 VDAC1 VDAC2 VIM YWHAQ

Column: JEV2-10-e12164-s001.xlsx-Supplementary_Table_7-Supplementary_Table_7_List_of_proteins_from_Figure_5D
Genes (43): ACTB ATP1B1 ATP1B3 BSG CALR CAPNS1 CD44 CD58 CD59 CD63 CD9 EPCAM F11R GPI HSP90AB1 HSP90B1 ICAM1 ITGA2 ITGA3 ITGA5 ITGAV ITGB1 LAMP1 LMNA MELTF MFGE8 MME MYOF NCSTN NT5E PPIB PRKCSH RAB5C RPLP2 RTN4 SCARB2 SLC29A1 SLC2A1 SLC3A2 SLC7A5 TAGLN2 TFRC YWHAQ

Column: JEV2-10-e12164-s001.xlsx-Supplementary_Table_7-Unnamed_1
Genes (24): ACTN1 ACTN4 ATP1A1 CDSN CTSD DSC1 DSG1 ENO1 FLG2 FLNA GAPDH HSP90AA1 HSPA8 ITGA6 ITGB4 KRT1 MARCKS MYH9 PFN1 PKM SLC1A5 TPI1 VDAC1 VDAC2

Column: JEV2-10-e12164-s001.xlsx-Supplementary_Table_7-Unnamed_2
Genes (79): ACTC1 ACTG1 AHCY AHNAK ALB ALDOA ANXA1 ANXA2 ANXA4 ANXA5 ARG1 ARHGDIA ATP5F1B AZGP1 BLMH CALM3 CALML5 CASP14 CAT CLIC1 CTNNB1 DCD DSP EZR FABP5 FLG FLNB GDI2 GGCT GSDMA GSN GSTP1 H2BC9 HRNR HSPA5 HSPB1 IQGAP1 JUP KPRP KRT10 KRT14 KRT17 KRT2 KRT4 KRT5 KRT6A KRT6C KRT78 KRT9 LCP1 LDHA LDHB MARCKSL1 MDH2 MSN MYH6 NHERF1 PDIA3 PEBP1 PGAM1 PGK1 PKP1 PLS3 PPIA PRDX1 RALA RDX S100A9 SERPINB12 SERPINB3 SFN TGM1 TGM3 UBC VCL VIL1 YWHAE YWHAG YWHAZ

Column: JEV2-10-e12164-s001.xlsx-Supplementary_Table_7-Unnamed_3
Genes (73): ALDOC ANXA3 ANXA6 ANXA7 ARF1 ARPC2 BAIAP2 CAP1 CAPG CAPZA1 CAPZA2 CAPZB CDC42 CFL1 CHMP4B CTNNA1 DDAH2 DLG1 DNAJC5 EEF1G EEF2 FLOT1 FLOT2 FSCN1 GNAI2 GNAI3 GNB1 GOT1 HLA-A HLA-B KRT31 KRT8 LORICRIN MBLAC2 MDH1 ME1 MVP MYL12A MYL6 NIBAN2 NPM1 NUCLEOLIN P4HB PARK7 PDIA4 PDIA6 PLCB3 PLEC PLIN3 PRDX2 PSMA5 RAB11B RAB6A RAB7A RAC1 RAP1B RHOA RUVBL1 RUVBL2 S100A10 S100A8 SCAMP3 SERPINB6 SET SPTAN1 STOML2 SYNGR2 TPM3 TXN TXNDC5 VAT1 YWHAB YWHAH

Column: JEV2-10-e12164-s001.xlsx-Supplementary_Table_8-Unnamed_7
Genes (92): ACTG1 ACTN1 ACTN4 ANXA1 ANXA2 ANXA3 ANXA4 ANXA5 ANXA6 ANXA7 ANXA8L1 ATP1A1 ATP1B1 ATP2B1 BASP1 CALM3 CAP1 CAPG CAPZA2 CD177 CD44 CD59 CD82 CFL1 CLIC1 CLIC4 CPNE1 CPNE3 CTNNA1 CTNNB1 CTSD DLG1 ECE1 EDIL3 EEF2 ENO1 EPB41L2 EPCAM EZR FLNB GDI2 GGT1 HLA-A HLA-B ICAM1 IQGAP1 ITGA2 ITGA3 ITGAV LAMP1 LCP1 LMO7 MCAM MELTF MFGE8 MSN MYL12A MYOF NHERF1 NPC1 NPM1 NT5E NUCLEOLIN PDIA3 PEBP1 PFN1 PGK1 PITPNB PLAU PRDX1 PRDX2 RAC1 RALA RDX RHOA SCAMP3 SCARB2 SET SLC1A5 SLC29A1 STS SUSD2 TPBG VAT1 VCL VDAC1 VIL1 VIM YWHAB YWHAE YWHAG YWHAZ

Column: JEV2-10-e12164-s001.xlsx-Supplementary_Table_9-Unnamed_2
Genes (137): ADAM15 ADRB2 AGTR1 AMELX AMELY ANGPT1 ANGPT2 ANGPTL1 ANGPTL2 ANGPTL3 ANGPTL4 ATP1B1 BSG BTLA CALR CCN1 CD14 CD40LG CD44 CD58 CD59 CD63 CD9 CDH1 CHAD COL14A1 COL18A1 COL1A1 COL1A2 COL2A1 COL4A1 COL4A3 COL8A1 COMP CSPG4 CXCL12 EDIL3 ENG EPCAM EPHA1 F13A1 FBLN1 FBN1 FGF1 FGF2 FGFR4 FN1 GGT1 GP6 GPI GPR37 HAS1 HAS2 HBEGF HGF HLA-DRA HSP90AB1 HSPG2 ICAM1 ICAM4 IGF1 IGF2 IL20RA ITGA2 ITGA3 ITGA4 ITGA5 ITGA6 ITGAV ITGB1 ITGB3BP ITGB5 JAM2 KCNA1 KCNA2 KDR L1CAM LAMA1 LAMA2 LAMA4 LAMB1 LAMC2 LGALS1 LGALS3 LGALS3BP LGALS9 LTBP1 LTBP3 MATN1 MBL2 MCAM MDK MET MFGE8 MIA MIF MMP1 MMP14 MMP7 MMP9 MTNR1A NAMPT NCR3 NCSTN NID1 NPNT NRG1 NT5E PLAU PLG POSTN PSEN1 PTN RELN RTN4 SELE SEMA7A SPP1 SRGN TEK TF TGFB1 TGM2 THBS1 THBS2 THY1 TIMP1 TIMP2 TNC TSHR TSPAN1 VCAM1 VCAN VEGFA VTN VWF WNT5A

Column: JEV2-10-e12164-s001.xlsx-Supplementary_Table_9-Unnamed_5
Genes (73): ACVR2B ADAM12 ADAM15 ADAM17 ADAM2 ADAM23 ADAM9 AMFR APP ATP1B1 CALR CD151 CD2 CD226 CD276 CD36 CD44 CD53 CD63 CD81 CD82 CD9 CLDN1 CLDN11 CLDN7 CNTN1 EFNA5 EGFR ENG EPCAM ERBB2 EZR FCRL1 GPI ICAM1 IGF2R IL2RA IL2RG ITGA2 ITGA3 ITGA5 ITGAV ITGB1 ITGB3 ITGB5 KIT LAMP1 LRP1 LRP2 LRP8 MCAM MPL MSN NCSTN NEGR1 NT5E PDGFRB PLAUR PTPRT RTN4 SCARF1 SDC1 SELE SIGLEC1 SLC3A2 SPN ST14 STAB1 TFRC TMEM132A TNFSF15 VCAM1 YWHAQ

Column: JEV2-10-e12164-s001.xlsx-Supplementary_Table_10-Unnamed_2
Genes (27): ALB ANXA1 ANXA2 CTNNB1 DRD2 DSC1 DSC2 DSC3 DSG1 FLNA HAS2 HSP90AA1 ICAM1 IGF1 IGF2 ITGA6 ITGB4 LAMB1 LAMC2 LGALS3 MDK MET S100A9 THBS1 THBS2 TSPAN1 VCAM1

Column: JEV2-10-e12164-s001.xlsx-Supplementary_Table_10-Unnamed_5
Genes (40): ADAM2 ADAM9 AGER ANXA2 AQP1 CALM3 CASR CD151 CD36 CD63 CD81 CD82 CD9 CFTR DRD2 DRD3 DSG1 DSG2 DYSF EGFR ERBB2 ERBB3 EZR FGFR3 FLT4 FPR1 FPR2 FPR3 GRM4 GRM5 GRM7 GRM8 ITGA6 ITGB4 LRP2 MSN MTNR1A MTNR1B OPRM1 VCAM1
